Gene lists read by software from the paper's tables and supplementary files (Rummagene). Names were converted to human gene symbols, whatever the organism studied; row order is not kept.

Genes (5): RPS16 RPS17 RPS18 RPS19 RPS20
Column: main.nxml--Unnamed_3
Caption: low-molecular-weight protein species. The 38 plasma samples analyzed in this study are listed in **Table 1**  List of plasma samples analyzed in this study. The internal bear IDs applied in the Scandinavian Brown Bear Research Project are stated in the first column (Wxxxx). The numbers in columns 3–6 indicate the sampling year, e.g., W17 is a winter (February) sample from 2017 and S17 is the summer (June) sample from 2017SummerS16S15S17S19S20S18

Genes (6): RPS15 RPS16 RPS17 RPS18 RPS19 RPS20
Column: main.nxml--Unnamed_5

Paper: PMC8873540
